Gene lists read by software from the paper's tables and supplementary files (Rummagene). Names were converted to human gene symbols, whatever the organism studied; row order is not kept.

Genes (26): APOL1 FOXN1 TOP2B G6PC3 IGLL1 NBAS PMS2 CFTR TBX21 FERMT1 FAT4 UNC13D FANCM TET2 RTEL1 ADA2 CARD9 CLCN7 OAS1 C7 CSF2RB LIG1 IFNAR1 TFRC FANCD2 VPS13B
Column: JEM_20220170_TableS4.docx-0-Gene
Caption: with mild SARS-CoV-2 infection, three patients carried candidate variants potentially linked to an IEI (**Table S4**)  shows rare pLOF variants of the 478 genes known to underlie AR, AD, or XR IEIs in patients with MyD88/IRAK-4 deficiency with SARS-CoV-2 infection  Click here for additional data file

Paper: PMC9998661
